Paper: PMC12162339
Source: Rummagene, which extracts columns of genes from supplementary tables. Genes are given as human symbols even where the study used another organism, and not in the table's order.

Column: fimmu-16-1584460.nxml-Table_1-Gene_symbol_HGNC
Genes (10): IL12B IL12RB1 IL23R IL12RB2 IL23A IL27RA EBI3 IL12A IL6ST IL27

Column: fimmu-16-1584460.nxml-Table_2-Homologue_gene
Genes (15): IL12B IL27RA IL31RA IL12RB1 IL23R IL23A IL12A IL6R IL27 CNTFR IL6ST EBI3 IL7R IL11RA IL12RB2
